Paper: PMC7387698
Source: Rummagene, which extracts columns of genes from supplementary tables. Genes are given as human symbols even where the study used another organism, and not in the table's order.

Column: Table_2.XLSX-Supplementary_Table_2-Supplementary_Table_2_Correlation_analysis_between_expression_of_splicing_factors_and_PSI_values_of_AS_events
Caption: had significant correlations (Pearson correlation coefficient > 0.6 or < −0.6, P < 0.001; **Supplementary Table 2**)  Click here for additional data file
Genes (391): ESS2 TAF15 ZRSR2 RNF213 RACK1 MTREX GPATCH1 SRRM1 LSM8 RAVER1 HNRNPH3 THOC6 RNF113A RBM39 CWC27 SF3B2 SNRPB CCDC12 CLK1 EEF1A1 SRSF5 DDX41 STEEP1 WTAP PCBP3 SNRPG INTS6 U2AF1 SNRPF CWC15 HNRNPF LENG1 IGF2BP3 SRRT RBMXL1 CLASRP JUP RBFOX2 TRIR VIRMA TOPORS BUD31 GPATCH8 TCERG1 SRSF3 THOC7 PPP1R8 NELFE PRPF39 YBX3 KIN PHF5A LSM2 PLRG1 ZNF346 PSEN1 HNRNPUL1 DDX50 ZMYM3 ZNF830 DNAJC6 MATR3 RNF34 TRA2A SNIP1 FUBP1 HNRNPA1 PABPC1 CIRBP THOC5 MOV10 MSI1 HNRNPA0 RNPS1 SUGP1 SNRNP70 SNRPA RBM5 YJU2B NCBP3 RALY TXNL4A NOVA2 HNRNPCL1 PRPF4 MSI2 SMNDC1 U2SURP INTS7 FUBP3 RBM4 UBL5 RBMX2 PRPF6 SF3A2 QKI PTBP2 SYF2 ZC3H4 SRSF11 HNRNPDL DNAJC8 TNPO1 RBM7 PCBP1 ILF3 GRSF1 CD2BP2 HNRNPA2B1 SRSF2 PRPF38B RNF20 KHDRBS3 PRPF31 SNRPN KHSRP C1QBP RBM27 WDR83 ZNF207 DHX34 BUD13 SRPK1 LSM5 CDK12 DDX27 PPM1G HNRNPR RBM25 RAVER2 MBNL3 SMN1 DDX42 CFAP20 SART1 DHX38 CWC25 EIF2S2 LUC7L PRPF3 SLU7 RBM42 ZC3HAV1 PPIG TRA2B PRCC SNRPD2 HNRNPK LSM4 SRSF8 PPIE SPEN C9orf78 SF3B4 SF3B3 PRPF18 FMR1 CPSF6 PDCD7 NOSIP MFAP1 DDX3X CACTIN ZC3H13 DDX39A INTS6L DDX21 DHX9 RBMS1 INTS3 ILF2 SDE2 DDX3Y CELF4 LSM7 MFSD11 GEMIN2 TRIM24 RBBP6 SRSF10 FRG1 PNN RBM10 CDC5L SNRNP48 SF1 PTBP1 BCAS1 RBM3 EIF4A3 RBM15B FAM50B PPIL2 MBNL2 LUC7L3 LSM6 SRRM2 SNRPE NOVA1 ACIN1 ELAVL1 PPIL4 BAG2 NCBP1 HNRNPM PSIP1 PPIH HNRNPLL LUC7L2 PAXBP1 CDK11A SAP30BP MYEF2 MAGOH DHX15 ELAVL3 CTNNBL1 TTC14 ELAVL4 NCBP2 FAM50A CWC22 CELF3 XAB2 HNRNPA3 SNRNP200 TFIP11 LSM1 RBM4B SNURF PRPF40B RBM17 HSPB1 DDX1 ZMAT5 U2AF1L4 THOC1 SFPQ ARGLU1 DDX39B CCNQ ZNF326 ELAVL2 SSB PRPF19 DDX20 AQR SRSF7 ZCCHC8 CDC40 CHERP SNRPC PTBP3 PRPF8 INTS1 SREK1 SNRPD3 DHX36 GEMIN5 RBMXL2 SRSF6 SRSF4 DHX30 HSPA1B YBX1 SF3A3 LSM10 BCAS2 DHX16 RBM8A NUDT21 HSPA5 DDX5 SNRNP40 TOE1 DHX8 SMU1 DDX23 DDX17 CLNS1A RALYL PRMT5 CLK4 DDX46 DDX19A HNRNPUL2 IK SEC31B RBM45 SF3A1 INTS5 CLK3 SNRPD1 NKAP ZC3H11A GPKOW DDX6 HNRNPD NUMA1 TIAL1 HNRNPC SNRNP35 THOC3 DDX19B CELF6 SRSF12 PRPF40A CRNKL1 ALYREF TIA1 RBM26 HNRNPH1 ZMAT2 HSPA8 PRPF38A NONO WDR77 HTATSF1 PRP4K TOP1MT SNW1 SNRNP25 CLK2 SRPK3 RBM14 ISY1 SF3B1 SAP18 ZC3H18 FUS SRPK2 PQBP1 U2AF2 USP39 FAM32A SNRPB2 ZBTB35 WBP4 WBP11 ZCRB1 GPATCH3 EFTUD2 KHDRBS1 SRSF9 SYNCRIP THOC2 YJU2 DHX35 CELF2 SNRNP27 PCBP4 SRSF1 HNRNPH2 NRIP2 CELF1 RNPC3 PPWD1 INTS4 HSPA1A PUF60 PPIL3 SNRPA1 CELF5 MBNL1 HNRNPAB AGGF1 CCAR1 THRAP3 ZCCHC10 SF3B5 RBM22 DHX40 RBM15 RBMX BUB3 RNF40 ZFR RBM23 FRA10AC1 HNRNPU PPP1CA EIF3A NSRP1 LSM3 DHX57 RBM47 HNRNPL CDK10 DDX18 PCBP2 PPIL1
